Paper: PMC9246868 (part 2 of 2)
Gene lists read by software from the paper's tables and supplementary files (Rummagene). Names were converted to human gene symbols, whatever the organism studied; row order is not kept.

Column: NIHMS1778911-supplement-Supplementary_dataset_1.xlsx-High_Conf__Prot_Abundance_Data-PROTEIN
Caption: positive regulator of the tumor suppressor p5324 (Fig. 1b, Extended Data Fig. 2a, and **Supplementary Dataset 1**)
Genes (1139): AARS1, ABCE1, ABCF2, ABHD10, ABHD11, ACAT1, ACAT2, ACIN1, ACLY, ACO2, ACOT9, ACTA1, ACTB, ACTBL2, ACTC1, ACTG1, ACTN1, ACTN2, ACTN3, ACTN4, ACTR1A, ACTR2, ACTR3, ADAR, ADI1, ADNP, ADSS2, AGL, AHCY, AHNAK, AIP, AK2, AKR1B1, ALDH18A1, ALDH2, ALDH4A1, ALDH5A1, ALDH6A1, ALDH7A1, ALDOA, ALYREF, ANKFY1, ANLN, ANP32B, ANP32E, ANXA1, ANXA2, ANXA3, ANXA4, APEX1, ARCN1, ARF1, ARF3, ARF5, ARHGAP35, ARPC1A, ARPC1B, ARPC2, ARPC4, ASAH1, ASNS, ATIC, ATP5F1A, ATP5F1B, ATP5PB, ATP6V1A, ATP6V1B2, ATP6V1G1, ATXN2L, AURKB, BAG2, BAG3, BCAT2, BCKDHA, BCLAF1, BOLA2, BPNT1, BRIX1, BTF3, BTF3L4, BUB3, C1QBP, CACYBP, CAD, CALD1, CALM1, CALM2, CALM3, CALR, CALU, CANX, CAP1, CAPG, CAPN1, CAPN2, CAPNS1, CAPRIN1, CAPZA1, CAPZA2, CAPZB, CARHSP1, CARS1, CARS2, CASP3, CAST, CAT, CCAR1, CCAR2, CCDC86, CCT2, CCT3, CCT4, CCT5, CCT6A, CCT7, CCT8, CD2AP, CDC5L, CDK1, CDKN2B, CELF1, CFL1, CFL2, CGN, CHD4, CHD5, CHMP1A, CHORDC1, CKMT1A, CKS1B, CKS2, CLIC1, CLIP1, CLTC, CLUH, CMPK1, CNDP2, CNN2, CNN3, CNPY2, CNPY3, COLGALT1, COPA, COPB1, COPB2, COPE, COPG1, COPS3, CORO1B, COX5A, CPOX, CPSF2, CPSF3, CPSF6, CRABP2, CREG1, CRK, CRYZ, CS, CSDE1, CSE1L, CSNK2A1, CSNK2A2, CSNK2A3, CSNK2B, CSTB, CSTF1, CTNNA1, CTNNB1, CTNNBL1, CTNND1, CTPS1, CTSA, CTSB, CTSD, CTTN, CUL4A, CUL4B, CYC1, CYCS, DAP3, DARS1, DARS2, DAZAP1, DBI, DBNL, DCK, DCPH1, DCTN1, DDAH1, DDAH2, DDB1, DDB2, DDT, DDTL, DDX1, DDX17, DDX21, DDX23, DDX24, DDX39A, DDX39B, DDX3X, DDX42, DDX46, DDX5, DEK, DHCR24, DHX15, DHX29, DHX30, DHX9, DIAPH1, DIDO1, DIMT1, DIS3, DKC1, DLD, DLG3, DNAJA1, DNAJA2, DNAJB1, DNAJC10, DNAJC8, DOHH, DPY30, DPYSL2, DRG1, DSG2, DSP, DSTN, DYNC1H1, DYNLL1, DYNLL2, EBNA1BP2, ECHS1, EEA1, EEF1A1, EEF1A2, EEF1B2, EEF1D, EEF1G, EEF2, EFTUD2, EHD1, EHHADH, EIF1, EIF2S1, EIF2S2, EIF3A, EIF3B, EIF3C, EIF3CL, EIF3D, EIF3E, EIF3F, EIF3G, EIF3H, EIF3I, EIF3L, EIF3M, EIF4A1, EIF4A2, EIF4A3, EIF4B, EIF4G1, EIF5, EIF5A, EIF5A2, EIF5B, EIF6, ELAC2, ELAVL1, ELOB, EML2, EML4, ENAH, ENO1, EPB41L1, EPB41L2, EPB41L3, EPPK1, EPRS1, EPS8L2, ERH, ERO1A, ERP29, ERP44, ETHE1, EVPL, EXOSC10, EZR, FAM50A, FARSA, FARSB, FASN, FAU, FBL, FDXR, FEN1, FH, FKBP1A, FKBP3, FKBP4, FLNA, FLNB, FLNC, FNTA, FTH1, FTL, FUS, G3BP2, G6PD, GALE, GANAB, GAPDH, GART, GATM, GDI1, GDI2, GFER, GFM1, GFPT1, GGH, GIGYF2, GIPC1, GLB1, GLO1, GLRX3, GLS, GLUD1, GMPS, GNL2, GNPNAT1, GOT1, GOT2, GPI, GPKOW, GRB2, GRHPR, GRPEL1, GRSF1, GSN, GSPT1, GSPT2, GSTM3, GSTM4, GSTO1, GSTP1, GTF2I, GTPBP4, GYS1, H2AC1, H2AC11, H2AC12, H2AC14, H2AC18, H2AC20, H2AC21, H2AC25, H2AC4, H2AC6, H2AC7, H2AJ, H2AX, H2AZ1, H2AZ2, H2BC11, H2BC12, H2BC12L, H2BC13, H2BC14, H2BC15, H2BC17, H2BC18, H2BC21, H2BC26, H2BC3, H2BC5, H2BC9, H3-3A, H3C1, H3C15, H4C1, HADH, HADHA, HADHB, HAT1, HDAC1, HDAC2, HDGF, HDHD3, HDHD5, HDLBP, HELZ2, HEXB, HINT1, HMGB1, HMGB2, HMGB3, HMGCS1, HMGN2, HNRNPA0, HNRNPA1, HNRNPA2B1, HNRNPA3, HNRNPAB, HNRNPC, HNRNPCL1, HNRNPCL2, HNRNPCL3, HNRNPCL4, HNRNPD, HNRNPDL, HNRNPF, HNRNPH1, HNRNPH2, HNRNPK, HNRNPL, HNRNPM, HNRNPR, HNRNPU, HNRNPUL1, HNRNPUL2, HSD17B10, HSD17B4, HSP90AA1, HSP90AB1, HSP90B1, HSPA1A, HSPA1B, HSPA1L, HSPA4, HSPA5, HSPA6, HSPA8, HSPA9, HSPB1, HSPBP1, HSPD1, HSPE1, HSPH1, HTATSF1, HYOU1, IARS1, IARS2, IDE, IDH1, IDH2, IDH3A, IDH3B, IDH3G, IK, ILF2, ILF3, IMP4, IMPDH1, IMPDH2, INF2, IPO7, IQGAP1, ISG15, ISOC2, ITGB1, ITGB4, ITPA, IVD, JPT1, JUP, KARS1, KDM1A, KDM3B, KGD4, KHDRBS1, KHSRP, KIF5B, KLC1, KPNA1, KPNA2, KPNA5, KPNA6, KPNB1, KRR1, KRT13, KRT17, KRT18, KRT19, KRT7, KRT8, KRT80, KTN1, LAMC1, LAP3, LARP4, LARS1, LASP1, LBR, LDHA, LDHB, LEO1, LETM1, LGALS3, LGMN, LMAN2, LMNA, LMNB1, LMNB2, LMO7, LONP1, LRPAP1, LRPPRC, LRRFIP1, LSM4, LSM7, LSR, LTA4H, LUC7L, LUC7L2, LUC7L3, LYPLA2, LYPLAL1, MACROH2A1, MAGOH, MAGOHB, MAN2B1, MANF, MAP2K1, MAP2K4, MAP4, MAPK1, MAPK14, MAPRE1, MAT2B, MATR3, MBD3, MCCC2, MCM2, MCM3, MCM4, MCM5, MCM6, MCM7, MCTS1, MDH2, MEMO1, MESD, METAP1, MGMT, MIA3, MIF, MIPEP, MISP, MKI67, MPST, MRPL11, MRPL12, MRPL19, MRPL20, MRPL37, MRPL4, MRPL50, MRPS27, MRPS7, MSN, MTA1, MTA2, MTHFD1, MTHFD1L, MTHFD2, MTREX, MVP, MYBBP1A, MYDGF, MYH10, MYH14, MYH9, MYL12A, MYL12B, MYL6, MYL9, MYO1C, MYO1D, MYO6, MYOF, NAA10, NAA15, NAA50, NACA, NAMPT, NANS, NAP1L1, NARS1, NASP, NAT10, NDUFAB1, NHERF1, NIFK, NIP7, NIPSNAP1, NIPSNAP2, NIT2, NME1, NME2, NMT1, NOLC1, NONO, NOP53, NOP56, NOSIP, NPC2, NPEPL1, NPEPPS, NPM1, NPM3, NQO1, NRDC, NSFL1C, NSUN2, NT5DC1, NUCB1, NUCB2, NUCLEOLIN, NUDT10, NUDT11, NUDT21, NUDT4, NUDT5, NUMA1, NUP153, NUP50, NUTF2, OAS3, OAT, OCIAD1, OGDH, OGT, OLA1, OTUB1, P4HA2, P4HB, PA2G4, PABPC1, PABPC4, PABPN1, PAFAH1B2, PAFAH1B3, PAICS, PAK2, PALLD, PAPSS1, PARK7, PARP1, PCBD1, PCBP1, PCBP2, PCK2, PCMT1, PCNA, PDE12, PDHA1, PDHB, PDIA3, PDIA4, PDIA6, PDLIM1, PDLIM5, PDLIM7, PDXK, PDZD11, PEA15, PEBP1, PEPD, PFDN6, PFKP, PFN1, PGAM1, PGD, PGK1, PGK2, PGM1, PGM2L1, PGM3, PGRMC1, PHB1, PHPT1, PITPNA, PITPNB, PITRM1, PKM, PKP2, PLCG1, PLEC, PLIN3, PLOD1, PLOD3, PLRG1, PLS1, PLS3, PMPCA, PMPCB, PNN, PNP, PNPO, POF1B, POFUT1, POLDIP2, POLR2A, POLR2B, POTEE, POTEI, PPA1, PPA2, PPIA, PPIB, PPIF, PPL, PPP1CA, PPP1CB, PPP1CC, PPP1R12A, PPP1R13L, PPP1R2, PPP1R8, PPP2R1A, PPP2R2A, PPP4C, PPP6R3, PPT1, PRDX1, PRDX2, PRDX3, PRDX4, PRDX5, PRDX6, PRKCI, PRKCSH, PRKDC, PRKRA, PRMT1, PRMT5, PRPF19, PRPF3, PRPF4, PRPF8, PRPS1, PRPS1L1, PRRC2C, PSAP, PSAT1, PSMA1, PSMA2, PSMA3, PSMA5, PSMA6, PSMA7, PSMA8, PSMB2, PSMB3, PSMB5, PSMB6, PSMB7, PSMC1, PSMC2, PSMC3, PSMC4, PSMC5, PSMC6, PSMD1, PSMD11, PSMD12, PSMD13, PSMD14, PSMD2, PSMD3, PSMD6, PSMD7, PSMD8, PSMD9, PSME1, PSME2, PSPC1, PSTPIP2, PTBP1, PTGES3, PTRHD1, PUS1, PVR, PYGB, RAB11A, RAB11B, RAB14, RAB1B, RAB21, RAB2A, RAB35, RAB7A, RACK1, RAD23B, RAD50, RALA, RALB, RALY, RAN, RANBP1, RANBP2, RANGAP1, RAP1A, RAP1B, RARS1, RBBP4, RBBP7, RBM12, RBM14, RBM25, RBM27, RBM3, RBM39, RBM47, RBM8A, RBMX, RCC1, RCC2, RCN1, RCN2, RECQL, RFC5, RHOA, RHOC, RNF40, RNPEP, RNPS1, RO60, RPF2, RPL10, RPL10A, RPL10L, RPL12, RPL13, RPL13A, RPL14, RPL15, RPL17, RPL18, RPL18A, RPL19, RPL21, RPL22, RPL23, RPL23A, RPL24, RPL26, RPL26L1, RPL27, RPL27A, RPL28, RPL3, RPL30, RPL31, RPL32, RPL35, RPL36, RPL36A, RPL36AL, RPL37A, RPL38, RPL4, RPL5, RPL6, RPL7, RPL7A, RPL7L1, RPL8, RPL9, RPLP0, RPLP1, RPLP2, RPN1, RPN2, RPP30, RPP40, RPS10, RPS11, RPS12, RPS13, RPS14, RPS15, RPS15A, RPS16, RPS17, RPS18, RPS19, RPS2, RPS20, RPS21, RPS23, RPS24, RPS25, RPS27, RPS27L, RPS28, RPS29, RPS3, RPS3A, RPS4X, RPS5, RPS6, RPS6KA1, RPS7, RPS8, RPS9, RPSA, RRBP1, RRM1, RRS1, RSL1D1, RTCB, RTRAF, RUVBL1, RUVBL2, S100A10, S100A11, S100A13, S100A16, S100A6, SAMHD1, SARS2, SBDS, SCCPDH, SDF2L1, SDF4, SEC16A, SEC23A, SEC23IP, SEC24A, SEC31A, SERBP1, SERPINB1, SERPINB5, SERPINH1, SET, SETD7, SF1, SF3A1, SF3A2, SF3A3, SF3B1, SF3B2, SF3B3, SF3B4, SF3B5, SFN, SFPQ, SH3KBP1, SHMT2, SHTN1, SKIC8, SLC16A1, SLC25A1, SLC25A5, SLC25A6, SLC2A1, SLC3A2, SLIRP, SLTM, SMARCA5, SMARCC1, SMARCC2, SMARCD2, SMC1A, SMC4, SMCHD1, SMS, SMU1, SND1, SNRNP200, SNRNP40, SNRNP70, SNRPA1, SNRPB, SNRPB2, SNRPD1, SNRPD2, SNRPG, SNRPN, SOD1, SOD2, SON, SORD, SP100, SPAG9, SPTAN1, SPTBN1, SQSTM1, SRP54, SRPK1, SRRT, SRSF1, SRSF10, SRSF11, SRSF3, SRSF7, SSB, SSBP1, ST13, STAU1, STIP1, STMN1, STRAP, STRBP, STRN, STRN3, SUB1, SUCLA2, SUMF2, SUPT5H, SUPT6H, SYNCRIP, TACO1, TAF15, TAGLN, TAGLN2, TALDO1, TARDBP, TBCA, TCERG1, TCOF1, TCP1, TES, THOC2, THOC3, THRAP3, THUMPD1, TIA1, TJP1, TJP2, TKT, TLN1, TM9SF2, TMED10, TMOD3, TMPO, TOM1L1, TPD52L2, TPI1, TPM1, TPM2, TPM3, TPM4, TPMT, TPP2, TPR, TPT1, TRAP1, TRIM25, TRIM28, TRIP10, TRMT112, TRMT1L, TSLIG2, TSLIG3B, TSN, TSNAX, TTC1, TTLL12, TUBA1A, TUBA1B, TUBA1C, TUBA8, TUBB, TUBB2A, TUBB2B, TUBB3, TUBB4A, TUBB4B, TUBB6, TUBB8, TUFM, TWF1, TWF2, TXN, TXN2, TXNDC12, TXNDC5, TXNRD1, TYMP, TYMS, U2AF2, UBA1, UBA2, UBA52, UBA6, UBE2I, UBE2L3, UBQLN4, UBXN1, UCHL3, UFC1, UGDH, UGGT1, UPF1, UQCRC2, UROD, USP14, USP5, USP7, UTP14A, VAPA, VARS1, VASP, VAT1, VBP1, VCL, VCP, VIL1, VPS35, VPS4A, WARS1, WDHD1, WDR1, WTAP, XPNPEP1, XPO1, XRCC1, XRCC5, XRCC6, XRN2, YARS1, YBX1, YLPM1, YTHDF1, YTHDF2, YWHAB, YWHAE, YWHAQ, YWHAZ, ZC3H11A, ZC3H15, ZNF326, ZYX

Column: NIHMS1778911-supplement-Supplementary_dataset_1.xlsx-Abundance_Corrected_Cys_ABPP-SYMBOL
Caption: positive regulator of the tumor suppressor p5324 (Fig. 1b, Extended Data Fig. 2a, and **Supplementary Dataset 1**)
Genes (283): ABCE1, ACAT1, ACLY, ACTN4, ACTR1A, ACTR2, ACTR3, ADAR, AHNAK, ALDH18A1, ALDH2, ALDH5A1, ALDOA, ANLN, ARPC2, ATP6V1A, ATP6V1G1, BAG3, BPNT1, BTF3, CAP1, CAPN2, CAPNS1, CAPZB, CCAR2, CCT3, CCT4, CCT7, CCT8, CD2AP, CFL1, CHD4, CHMP1A, CLIC1, CNN2, CNN3, CPOX, CRABP2, CS, CSE1L, CSNK2A2, CTNNA1, CTNND1, CTSD, CTTN, CUL4A, DARS1, DBNL, DCK, DDX1, DDX17, DDX24, DDX3X, DDX5, DHX9, DNAJA1, DPYSL2, DSP, DSTN, DYNC1H1, DYNLL1, EEF1G, EEF2, EIF2S1, EIF3F, EIF3L, EIF3M, EIF6, ENO1, EPPK1, EPRS1, EPS8L2, ERH, ERO1A, ETHE1, FASN, FBL, FLNA, FLNB, G6PD, GAPDH, GART, GATM, GDI2, GFPT1, GMPS, GOT2, GRPEL1, GSTM3, GSTM4, GSTO1, GSTP1, HAT1, HDGF, HMGCS1, HNRNPA2B1, HNRNPDL, HNRNPF, HNRNPH1, HNRNPK, HNRNPL, HNRNPM, HNRNPR, HNRNPU, HNRNPUL2, HSD17B10, HSP90AA1, HSP90B1, HSPA8, HSPBP1, HSPD1, HSPH1, IDH1, INF2, IQGAP1, ITPA, KARS1, KDM3B, KLC1, KRT13, KRT17, KTN1, LAP3, LARP4, LASP1, LGMN, LMNA, LONP1, MAP4, MAPRE1, MCCC2, MCM3, MCM4, MCM6, MDH2, METAP1, MGMT, MKI67, MTA2, MTHFD1, MTHFD1L, NAA10, NAA15, NAMPT, NARS1, NIPSNAP1, NOP56, NOSIP, NSUN2, NUP153, NUP50, OAT, OTUB1, PABPC1, PAFAH1B3, PAICS, PALLD, PCBP1, PCK2, PCMT1, PCNA, PDHA1, PDIA3, PDLIM1, PDLIM5, PEBP1, PEPD, PFKP, PGAM1, PGK1, PGM2L1, PKM, PKP2, PLEC, PLOD1, PLOD3, PLS3, POLDIP2, PPA2, PPIA, PPL, PPP1CC, PPP2R1A, PRDX5, PRDX6, PRMT1, PRRC2C, PSMA6, PSMB7, PSMC1, PSMC2, PSMC3, PSMC6, PSMD11, PSMD13, PSMD2, PSMD6, PSMD9, PSME1, PSME2, PTGES3, PYGB, RAB21, RAB7A, RACK1, RAD50, RAN, RANGAP1, RARS1, RBM25, RBM47, RCC2, RNF40, RNPEP, RPL10, RPL12, RPL14, RPL18, RPL18A, RPL23, RPL24, RPL27A, RPL3, RPL30, RPL32, RPL36A, RPL4, RPLP0, RPS11, RPS12, RPS17, RPS2, RPS20, RPS21, RPS25, RPS27, RPS28, RPS3, RPS5, RPS6, RPS8, RPSA, RRBP1, S100A10, SF3B1, SF3B5, SFN, SLC25A5, SMARCC1, SMC1A, SNRPD2, SOD1, SQSTM1, STIP1, SUCLA2, TAGLN2, TALDO1, TCP1, TES, TLN1, TMOD3, TMPO, TPI1, TSLIG3B, TSN, TTC1, TUBA1A, TUBA1B, TUFM, TXNDC12, TXNDC5, UBA1, UBA52, UBA6, UGDH, UQCRC2, VASP, VAT1, VBP1, VIL1, XPO1, YWHAQ, YWHAZ

Column: NIHMS1778911-supplement-Supplementary_dataset_1.xlsx-Top_Hits_Cys_Oxid__Corr__Abund-SYMBOL; NIHMS1778911-supplement-Statistical_Source_Data_Fig__1.xlsx-Fig1C-Unnamed_1
Caption: positive regulator of the tumor suppressor p5324 (Fig. 1b, Extended Data Fig. 2a, and **Supplementary Dataset 1**)
Genes (8): CSE1L, CTNND1, EPS8L2, LGMN, RANGAP1, RPL23, RPS27, TXNDC5
